Paper: PMC12432244
Source: Rummagene, which extracts columns of genes from supplementary tables. Genes are given as human symbols even where the study used another organism, and not in the table's order.

Column: 41418_2025_1503_MOESM1_ESM.pdf-2-Gene; 41418_2025_1503_MOESM5_ESM.xlsx-Sheet3-Gene
Genes (22): AHCY, ANXA2, B4GALT7, CAPZA1, CBS, CTH, DNMT1, EXT2, GCLC, GNG12, GNMT, GNS, GOSR2, HAT1, HSP90B1, HSPA5, MAT2A, MAT2B, PDIA3, SETD1A, SETMAR, VDAC1
